Paper: PMC7131892 (part 206 of 222)
Gene lists read by software from the paper's tables and supplementary files (Rummagene). Names were converted to human gene symbols, whatever the organism studied; row order is not kept.

Column: NIHMS1554664-supplement-Sup_DataSet_6.xlsx-GO_Astro_PD-Unnamed_12
Genes (236): ABITRAM, ABL1, ACADVL, ACP5, ADIPOR2, ADORA1, ALDOA, APBA2, APBA3, APH1A, APOA5, ARHGAP33, ARHGEF5, ARL1, ASH1L, ASIC1, ATG5, ATP1A2, ATP1A3, ATP2A1, ATXN7L3, AURKA, BAX, BIRC3, BMP2, C5, C6, CAMK2G, CBL, CCDC124, CCDC88A, CCNB1IP1, CCR5, CD6, CDC7, CDK13, CDKN1B, CHPT1, CINP, CLIP2, CLK1, CLTCL1, CMPK2, COPS5, CRABP1, CREB3L1, CSF2RB, CTSB, CTTN, CUL3, CX3CL1, CXCL2, CYBA, CYP26A1, CYP7B1, DERA, DLX5, DNAH9, DTNBP1, DUT, DYRK1A, EDN1, EFNA1, EFNA4-EFNA3, EFTUD2, EIF5, ELOVL1, ELOVL7, EML1, ENO1, EPHA1, EPS15, FCGR1A, FERMT2, FGF20, FGF8, FKBP1B, FKBP5, FNDC5, FYN, GAK, GEMIN5, GNAT1, GPHRA, GPRC5A, GTF3C1, HABP4, HCAR2, HIF1A, HRC, HSP90AB1, HSPA6, HYAL2, ICAM1, IDUA, IL23R, IL33R, IPO5, IRF7, ITGA2B, ITK, KCNAB2, KCNJ2, KCNK2, KIF2A, KLHL7, LIMA1, LMF1, LRRK2, LTF, MAP2, MAP3K9, MAP4, MAPK8IP2, MAPT, MARCO, MED24, MED25, MEF2A, METTL22, MGLL, MRE11, MSH2, MTA1, MYO16, MYOC, NAPEPLD, NCK2, NFU1, NME3, NMU, NOD2, NOX3, NR1H3, NR1H4, NSF, NUCKS1, OSBPL7, P2RX2, P2RX7, P2RY12, PCGF3, PDCD10, PDE4D, PDGFB, PDGFRB, PDK2, PICALM, PIK3C2A, PIK3CB, PKM, PLEKHM1, PNLIPRP3, POLD1, POLR2B, POR, PPARGC1A, PPEF2, PPL, PPP1R15A, PPP2R1A, PPP2R5B, PPP3CB, PRDM1, PRDM12, PREX2, PRKACA, PRKCQ, PRKCZ, PSEN1, PSMA7, PTPRN, PYCR1, RAB21, RAB29, RAB3GAP1, RAD51, RANBP9, RANGRF, RBM24, RC3H2, RELB, RHOA, RPA1, RTN4R, RUNX3, SAMHD1, SCARB2, SF3A2, SLC11A1, SLC1A1, SLC25A36, SLC26A1, SLC26A3, SLC26A4, SLC27A1, SLC46A2, SLC7A2, SMARCAD1, SMARCD3, SNCA, SNX27, SNX31, SOAT1, SOX6, SPAG9, SPI1, SSB, STX1A, STX4, SUCO, SYT1, TAB1, TAS2R4, TAS2R5, TBC1D23, TDRD12, TFAP2B, TGFB2, TMEM106B, TMEM14A, TMEM175, TNK2, TP53BP1, TRPM7, TRPV4, TULP1, TYR, UNKL, UPB1, UQCRC1, VDR, WNT5A, WWC1, XPO1, ZBTB7B

Column: NIHMS1554664-supplement-Sup_DataSet_6.xlsx-GO_Astro_PD-Unnamed_13
Genes (219): ABHD6, ABI1, ACSM2B, ACSS1, ACTR5, ADRB1, AHSA1, ANAPC5, AP2A1, APOA1, APOA4, APOA5, ARHGEF5, ARL6IP5, ASAP1, ATP1B1, ATP8B3, BAIAP2L1, BAX, BIN1, BMP2, BMP7, BRCA1, BRPF3, BRSK2, BST1, CACNA1H, CAPG, CBL, CCL26, CCNE1, CD74, CDADC1, CERT1, CHRNB2, CLTCL1, CNTNAP1, CORO1A, CPOX, CRBN, CREB3, CRIP1, CST3, CSTA, CTSB, CTTN, CUL3, CXCL12, CXCR1, CYBA, CYP27B1, DCN, DCTD, DGUOK, DNM1L, DTNBP1, DVL2, DYRK1A, E2F1, EDN1, EHD2, EIF2B4, EIF3H, EIF3J, EIF4G1, EIF4G3, EML1, ENY2, EPHB1, EPN2, EZR, F7, FBXO11, FCAR, FCGR2B, GAK, GAL, GAR1, GCH1, GIPR, GNAI2, GNLY, GNPTAB, GOPC, GPAM, GPR65, GSK3B, GTSE1, H2AX, HIPK2, HRC, HYAL1, IGF1, IL18R1, INHBA, INSRR, INTS13, IRF7, JADE1, JMJD6, KARS1, KAT2B, KCNJ2, KIF16B, KIF17, KIF26A, KLHL20, KNSTRN, LGMN, LRRK2, MAP2K4, MAP3K9, MAP4K4, MAPK1, MAPK14, MAPT, MBD2, MECOM, MGLL, MNAT1, MOXD1, MPO, MTA1, MTMR4, MTPAP, MXD1, MYO3A, MYOC, NAV3, NCALD, NCAPD2, NFATC2, NME4, NSD3, NTHL1, NTN1, NTSR1, NUP85, OLFM1, OMA1, OPRK1, OSBPL3, PCGF3, PDE1A, PDE4D, PDE5A, PDGFB, PHKG2, PHPT1, PITPNM2, PKD1, PLAUR, PLD1, PLD6, POLR2E, PPIF, PPP2R1A, PRKCH, PROX1, PSEN1, PSMB2, PTGS2, PUM2, RAB10, RAB21, RAB27A, RAB29, RANBP1, RASAL2, RBM22, RC3H2, RDH11, RHBDF1, RIGI, RNF40, SATB1, SF3B6, SLC12A2, SLC1A2, SLC1A3, SLC25A20, SLC26A3, SLC38A7, SLC6A4, SMARCAD1, SMARCB1, SMPDL3B, SNCA, SNRPG, SOX5, SPAG9, SPPL2A, STK25, STRN4, TAS2R5, TAS2R50, TBC1D20, TBXA2R, TCF7, TEAD3, TFB1M, TFRC, TGFB1, TGFB2, TGFBR2, TIPIN, TP53BP1, TRARG1, TRIM36, TYMP, UBE2B, UBE2Q1, UBE3C, UCK2, UCN, USP2, VMP1, WDR6, ZBTB7B

Column: NIHMS1554664-supplement-Sup_DataSet_6.xlsx-GO_Astro_PD-Unnamed_14
Genes (209): ABCC1, ABI2, ACOX3, ACSF2, ACTA2, ADAP1, ADRA1A, AK3, AP1M1, AP2S1, APBA3, APOA4, APOBEC1, APOC3, ARHGEF2, ARID4A, ATM, ATP1B1, ATP1B2, ATP5F1D, BCAR1, BID, BNIP3L, BST1, CA6, CASP1, CCL26, CCL7, CCR1, CD274, CD44, CD74, CD80, CDC23, CDC42, CDH13, CEACAM1, CEPT1, CERS5, CETP, CHGA, CLIP1, CMPK1, COASY, CXCL2, DAZAP2, DCT, DDX1, DDX11, DHX58, DRD4, DYRK1A, EDN1, EFNA1, EFNA4, EIF3E, EIF3M, EP300, EPS15, ERBB3, ERRFI1, FCGR2B, FGFR1, FKBP1A, FKBP1B, FRG1, FYN, GCKR, GEMIN2, GNA13, GNAI3, GNB1, GRIN3B, GSK3B, GTF3C1, GTSE1, HEY2, HIF1A, HTR2A, HYAL2, IL4R, ITCH, JAK2, KCNAB2, KCNIP3, KMT2E, KRAS, LAT, LIF, LIMA1, LRRK2, LTF, LXN, MAP2, MAP2K2, MAP4K3, MAPK3, MAPT, MAVS, MC4R, MCF2L2, MKS1, MYCBP2, NAPEPLD, NCAPD2, NCF2, NEIL2, NLE1, NME5, NR1H4, NSD3, NUBP2, OAS3, P2RX5, PAM, PARP9, PASK, PDCD1LG2, PDE1B, PDGFRA, PEX6, PI3, PICALM, PIK3CG, PKD1, PKM, PLTP, PM20D1, POLR2A, POLR2F, PON3, POR, PPM1H, PPP5C, PRDM1, PRKAR2A, PRKCZ, PSD, PSEN1, PSMA4, PSMA5, PYGO2, RAB27A, RAD51B, RANGAP1, RC3H2, RHOA, RIC1, RNF207, RNF216, RNF7, RPH3A, RTN4R, SELE, SETD1A, SF3B1, SGIP1, SIRT6, SLC1A2, SLC38A7, SLC6A12, SLC9A8, SMAP1, SMARCD2, SMPD1, SMUG1, SNX4, SOX9, SPART, SPI1, SPTB, SREBF1, SSTR5, STAT1, STN1, STRADB, STRAP, SUCLG1, SYT1, TAS2R13, TDRKH, TESK2, TESMIN, TGFB2, THOC1, TJP2, TLR9, TMBIM1, TMEM14A, TMEM175, TNFRSF9, TOX4, TRAF3IP2, TRIO, TRPM4, TSPAN13, UBE2B, UBE2Q1, UBE2W, UBE4B, UCP2, USO1, VDR, VEGFA, VRK2, WDR35, WHRN, WIPI1, WIPI2

Column: NIHMS1554664-supplement-Sup_DataSet_6.xlsx-GO_Astro_PD-Unnamed_15
Genes (207): ABCC1, ABCC2, ABCE1, ACACB, ACO2, ACSF2, ACSM6, AFTPH, AICDA, AIMP1, AK8, AMPD2, AP3B2, AP3D1, ARID1A, ATF1, ATP2A1, BCL3, BLVRB, BRD1, BST1, C1QTNF3, CACNA1H, CAMK2G, CCL2, CCL24, CCNT2, CCR2, CD160, CD59, CDC7, CDK5RAP2, CERS2, CLASP1, CREB1, CTNNA2, CTSS, CXCL2, CXCR6, CYB5R3, DAPK2, DCAF17, DGUOK, DLGAP5, DNM1L, DNM2, DPEP1, DRD4, DSG3, DTYMK, DZIP1, EFNA1, EHD3, EIF3B, EMILIN1, EPS15, ERBB3, ERCC1, ESR1, FBXL5, FBXO31, FGF10, FGFR2, FKBP1A, FLT4, FYN, FZD3, GBA1, GBF1, GNAI1, GPAT2, GPNMB, H2AX, HES2, HIF1A, HMX2, HPX, HRC, HRH3, HSP90AB1, ICAM1, IFNG, INHBA, ITGAL, ITK, JPH4, KCNA5, KCNE2, KIFC3, KIT, LGALS3, LMAN1, LRRK2, LTF, LZTS1, MAP2K3, MARCO, MAS1, MC4R, MDM2, MEIOB, MLH3, MT3, MTIF2, MTOR, MUSK, MVP, MYO10, MYO3A, NCKIPSD, NEU3, NGEF, NLRP12, NMU, NSUN2, NT5C, OAS2, OPRK1, OSBPL8, PAX8, PCYOX1, PDE11A, PDE4D, PDE5A, PDE8A, PDGFRB, PIAS4, PIK3C2A, PIK3CA, PIK3R2, PLEKHM2, PLS1, POLD2, POLR3H, POMT2, POU1F1, PPIF, PPM1G, PPP2CB, PPP2R1A, PPP3CA, PRDM1, PRELID3B, PRMT5, PSD, PTGFRN, PTGIS, PYCR1, RAB7A, RAPGEF3, RBM22, RBSN, REEP2, RHOA, RIMS1, RNF14, RPS6KA2, RTN4R, RUNX3, SAR1B, SELENOI, SENP1, SETD1A, SLC1A1, SLC30A9, SLC38A1, SLC41A1, SLC52A3, SLC6A12, SMAD5, SMO, SNCA, SNRPD2, SNRPD3, SP100, SPAG5, SPAG9, STAT3, SULT2B1, SUMO1, SYBU, SYT17, TAS2R46, TBCC, TBX21, TCF12, TELO2, TENT2, TFRC, TGFBR2, TJP2, TNFAIP3, TNFRSF10A, TNFRSF12A, TNFRSF1B, TRH, TRIM21, TSPO, TTC19, UBE2D4, UCN, USP28, WNK1, YY1, ZFYVE28, ZMYND11, ZPR1

Column: NIHMS1554664-supplement-Sup_DataSet_6.xlsx-GO_Astro_PD-Unnamed_16
Genes (204): ABCA7, ACR, ACSM5, ACSM6, ACVR1B, ADD2, AGO4, AMPH, ANLN, APOA1, ARAP3, ARFGEF1, ARHGEF1, ARPC2, ATP1A1, ATP1B1, ATP8B2, ATP8B4, BCL10, BID, BLOC1S6, BMP5, CACNA1H, CALM3, CAPN3, CBL, CCL8, CD44, CD74, CDC14A, CDC23, CDC34, CDC42, CDHR5, CDK14, CDK5RAP1, CEMIP, CHD8, CHRNA4, CLTA, CMPK2, CPSF2, CREB3, CUBN, CX3CL1, CYLD, DAPK2, DCAF4, DSG1, DTYMK, DUT, DYNLL1, EHD2, EIF2AK1, EIF3F, EIF4H, EPHA5, EPHB1, EPS15, ERBB3, EREG, ERLEC1, FADD, FAM162A, FGFR2, FKBP1B, FLT4, FZR1, GAB2, GABARAPL2, GBA2, GBF1, GINS1, GNAI2, GNAT2, GNAZ, GPR4, GPRC5A, GRK4, HABP4, HAP1, HCK, HES1, HIF1A, HILPDA, IFRD1, IFT88, IGSF9B, IL15, IL1B, INS, JAK2, KCNIP2, KCNJ3, KIFAP3, LDLR, LEPR, LRRK2, MACROH2A2, MADCAM1, MAP3K5, MAP4K3, MAP4K5, MAPK1, MAPK3, MAPT, MAVS, METTL1, MIEF1, MLH1, MTSS2, NDUFAF2, NFATC4, NFE2L2, NLRP3, NOTCH1, NR1H4, NRP1, NUMA1, OGG1, OSBPL8, P2RX7, PCGF6, PDE3B, PDE6B, PDE9A, PDPR, PHF23, PIN1, PIWIL2, PLVAP, PPARGC1A, PPP3CB, PPP3CC, PREX2, PRKACA, PRMT5, PSEN1, PSMB11, PTGS2, PTK2B, PTPN3, RANGAP1, RASAL3, RBM20, RFC5, RHO, RHOA, RNF216, RORA, ROS1, SAMD8, SELENOS, SERPINB1, SETD1A, SEZ6, SIX1, SLC1A1, SLC26A8, SLC2A13, SLC36A1, SLC44A1, SLC6A11, SMAD6, SMARCA4, SMPD1, SNCA, SNRPB, SNX20, SORBS1, SPTB, STX5, SUPT20H, TACR2, TAS2R39, TCF3, TDG, TECR, TENT4A, TGFB1, TGFB2, TJP2, TLCD3B, TNIP3, TP53, TRH, TRPM4, TSC2, TSPAN32, TUBE1, TYMS, UBR2, UCP3, UNC13D, UNG, USP33, VAMP8, VCPKMT, VRK2, WHRN, XCR1, XRN2, ZC3H14, ZDHHC3

Column: NIHMS1554664-supplement-Sup_DataSet_6.xlsx-GO_Astro_PD-Unnamed_17
Genes (203): ABCA1, ABL1, ACSM2A, ACSM5, ACTL6A, ADNP, AHI1, AKT2, ALDH3B1, ANXA1, AP3B2, APOA5, ARHGAP44, ARHGEF5, ARID4B, ARL1, ARNT, ARRDC3, ASF1A, ATP1A1, ATP6V0A1, BARX2, BAX, BCL10, BOK, BRF2, BTBD18, C2CD2L, CABIN1, CACNA1I, CAMK2B, CAMK2D, CAPZB, CCL7, CCR2, CCR9, CDC42, CDHR5, CDS1, CEMIP, CHRNA7, CHRNB2, CIAO3, CMPK2, CORO1A, CPLX1, CPNE6, CRHR1, CRIPTO, CST3, CUL3, DCAF10, DCP2, DDT, DHODH, DIPK2A, DNAH5, DOCK3, DRD4, DSC1, DYNC1I2, E2F8, EIF3A, EIF3C, ENO1, ESPL1, FBXL19, FERMT2, FGF20, FGFR3, FITM1, FRY, FXN, FZD9, GBA1, GCH1, GFAP, GLI3, GNA12, GNAT2, GSK3B, GTSE1, HAVCR2, HDAC9, HGF, HIP1, HRG, HSPB1, HYAL2, IBSP, IGF1, IREB2, KAT8, KBTBD8, KCNJ5, KHK, KIAA0586, KIF22, KIF2C, KLF5, LDLR, LGMN, LIG1, LMO3, LTF, LZTFL1, MAML1, MAP2K7, MAP4K5, MAPK1, MAPK10, MBD4, MCOLN1, MEPCE, MOCOS, MYH9, MYO1B, MYOF, NCALD, NFE2L2, NFKB1, NFKB2, NHERF1, NME1, NR4A3, NT5C1A, OPRK1, OXT, P2RX7, P2RY12, PAPOLG, PDE6A, PDE7B, PF4V1, PHLDA3, PIK3C3, PLCB2, POLR2E, PPIF, PPIP5K2, PPP1R15A, PPP3CA, PRKCH, PRKCZ, PRPF6, PSMC4, PTPA, PTPRS, RAB27A, RAD21L1, RASA4, RDX, RHOA, RNF126, RNH1, RXFP4, SAMD8, SCAMP1, SETD6, SGIP1, SIGLEC15, SLC1A4, SLC25A1, SLC26A1, SLC6A1, SLC6A11, SLC7A9, SLC9A1, SMAD4, SMAD9, SNAI2, SNAP23, SNRPB2, SRD5A1, STAP1, STC2, STH, STUB1, STX4, TACC3, TACR2, TAL1, TAS2R31, TCF21, TFIP11, TRIM22, TSPO, TTYH1, TYMS, UBE2S, UBR5, UBXN2A, UCP2, UFD1, UFL1, UNG, USP36, VCL, VPS35, WDR35, YTHDC2, YWHAZ, ZMYND11

Column: NIHMS1554664-supplement-Sup_DataSet_6.xlsx-GO_Astro_PD-Unnamed_18
Genes (194): AAK1, ABCA7, ACSBG1, ACSM2A, ACSM4, ADD2, ADRA1A, AK3, ALDH6A1, ANAPC15, ANXA1, APOA4, ARHGEF2, ATP1A1, ATP6V1H, ATP8B4, AURKA, BCAR1, BDKRB1, BECN1, BLOC1S6, BMI1, BMP8A, BRIP1, BRSK2, BSCL2, C2CD2L, CAMK2G, CAPZB, CAV1, CBFB, CBY1, CCAR2, CCL2, CCL20, CCN1, CD74, CDC14B, CDC34, CDC42, CDH13, CDK17, CDKL3, CEMIP, CHD6, CHRNA3, CLTC, CMKLR1, COBL, COL2A1, COMT, CUL3, CYBA, CYP24A1, CYP27B1, DAZL, DCTD, DDA1, DDX17, DHDH, DLG1, DNAJC2, DNM1, DNM1L, DOT1L, DPAGT1, EDN1, EGR1, EIF4G1, ELP1, EYA4, FGF10, FGF21, FRYL, FZD9, GNAL, GOLGA2, GSAP, HAVCR2, HGF, HIP1R, HMBOX1, HRC, HTR2A, IGF1, IL1A, IL23R, ILDR2, IQGAP1, IRAK3, ITK, JADE2, JPH4, KAT2A, KCNA1, KCNE3, KCNJ2, KCNMA1, KIF1C, KMT2C, KPNA6, KRAS, LRRK2, LSM1, MAG, MAP4K4, MAP4K5, MAPRE2, MAS1, MCF2L2, MCM9, MET, MORN4, MTOR, MYOC, NCAPG2, NEU3, NME2, NOD2, NOTCH1, NR4A3, NUB1, NUBP1, NUTF2, OGA, OGDH, OGFOD1, P2RX7, PARK7, PDE3A, PDE4DIP, PDE6B, PDGFB, PHLPP2, PICK1, PIK3R2, PIP, PKD2, PLEKHG2, PLEKHM1, PPP3CA, PRDM1, PRKAG2, PRLH, PRPF31, PSMB1, PTPRS, PVR, RAB27A, RB1, RBM15, RBM22, REST, RHOT1, RPA3, SELENOS, SERPINB1, SH2B1, SLC19A2, SLC1A7, SLC26A8, SLC2A5, SLC6A1, SMARCB1, SNAPC2, SNCA, SNRPN, SOD3, SPAST, SPPL2C, SSH1, STAT3, STX4, SYT10, TECPR1, TENT4B, TFRC, TGFB1, THOC1, TIGAR, TIMP2, TMEM107, TNK2, TP53INP2, TSLIG3A, TUBA3D, TXNRD1, UBE2L6, UCK2, UCP3, USP13, VCL, ZC3H8, ZIC2

Column: NIHMS1554664-supplement-Sup_DataSet_6.xlsx-GO_Astro_PD-Unnamed_19
Genes (190): AADAT, ABL1, ACADL, ACSM4, ACVR1, ADD1, ADRB3, AGBL5, AK3, ALKBH1, AP2A1, AP3D1, APBA2, APOA4, APOC3, ARHGEF2, ARL8B, ASCC3, ATG16L1, ATP1A1, ATXN3, BIN1, BMPR1A, BRD8, BRSK2, CAMSAP3, CBY1, CCL8, CD33, CDC20, CHORDC1, CHRNB2, CIB1, CMPK2, CNP, CUL1, CUL3, DCAF15, DDX46, DENR, DLG2, DNAJB6, EFNA1, EGFR, ELL, ENHO, ENO2, EP300, ERCC2, ERLIN1, F11R, FBL, FCGR2B, FGF20, FGF22, FGF7, FGFR2, FOLR1, FSCN3, GAK, GCDH, GCH1, GJB2, GNAT2, GNB1, GPR35, HDAC7, HDAC9, HESX1, HEYL, HGF, HIP1R, HPCA, HSD17B13, HSPB1, IFT140, IGF1, IL33, INS, KANK1, KARS1, KCNC1, KCNE1, KIF1A, KIF22, LBP, LCP2, LGALS3, LGALS9, LGMN, LSM10, MAP2K1, MAP3K5, MAPK1, MAPK3, MAPKAPK5, MARCO, MARS1, MAVS, MGAM2, MGST1, MTMR2, MYO1G, NCK2, NCKAP5L, NEDD4L, NFKBID, NFX1, NGEF, NLRP2, NLRX1, NME1, NOTCH1, NR4A3, NT5C2, NT5C3A, NTSR1, PAFAH1B1, PAPSS1, PCGF3, PCNA, PDE4B, PIGG, PIGR, PIK3CA, PIK3R2, PIK3R5, PKP4, POLD2, POLR2F, PPIL2, PPP3CB, PPP4C, PROK2, PRPF19, PSEN1, PTPRC, PYGO2, RAB3D, RANGAP1, RAPGEF3, RARB, RIF1, RNF14, RPH3A, RTN4R, RUNX2, SGIP1, SLC1A4, SLC1A7, SLC35B3, SLC6A20, SMAP1, SMARCC1, SMPD1, SNAI2, SNRPA1, SOS2, SP7, SPAG6, SPATA22, SPATA7, SREBF1, STAT1, STRAP, STX1A, SYBU, TAL1, TARBP1, TBX21, TEK, TFEC, TGFBR2, TIGAR, TNK2, TPR, TREM2, TRERF1, TRIB2, TWF2, TYRP1, UBR2, UBR5, UCN, UCP2, USP2, VDR, WIPI1, WNT3, XBP1

Column: NIHMS1554664-supplement-Sup_DataSet_6.xlsx-GO_Astro_PD-Unnamed_20
Genes (182): ADCK1, AFTPH, AMPD3, AP2A1, AP3B1, APOA5, ARHGEF1, ARHGEF2, ARHGEF7, ARID1B, AVPR1A, B2M, BDKRB1, BIRC3, BMP2, BPI, CAPZB, CBARP, CCDC97, CCR8, CCRL2, CCS, CD44, CD74, CDC37L1, CDK1, CHD8, CHGA, CHRNA3, CIB2, CLTA, CMPK1, CNR1, CORO1A, CRP, CTTN, CUL1, CUL7, CXCL12, CYP11B2, DCAF8, DEGS2, DGKQ, DLG2, DNA2, DNAJB6, DNM2, DPYSL3, DTNBP1, DTX3L, DUS4L, ECRG4, EDN1, EFNA5, EGR1, EIF5, EPHA8, EZH2, FADD, FCGR2B, FGFR2, FGFR3, FNIP2, FTL, GCLM, GLI2, GLI3, GNA12, GPR157, GSK3A, GUCA2B, H1-8, HAS2, HSP90AB1, IFNG, IL1B, IQGAP1, IRAK3, ITCH, KARS1, KAT2B, KCNIP1, KCNMB4, KIF18B, KIF1C, LCE2B, LILRB2, LOX, LRRK2, MAGI3, MAK, MAP2, MAPK1, MARK2, MEF2C, MNAT1, MSH6, MSR1, MYDGF, NCR1, NDUFS8, NECAP2, NEUROD4, NFATC4, NME2, NMNAT2, NMT1, NOTCH1, NPAT, NSUN2, NUDT15, OPRK1, P2RX7, P3H4, PALB2, PAPPA, PDCD5, PDE2A, PDE4B, PDHX, PF4V1, PGLYRP1, PIGN, PIK3CA, PLA2G7, PNLIP, POLDIP3, POLQ, PPARD, PPEF2, PPID, PPP2R5E, PRDM6, PRKCQ, PTPN18, PYCARD, PYDC1, RAB3A, RAPGEF1, RBPJ, RBX1, REL, RHOA, RNF32, RPRD1B, RTP3, S1PR4, SEMA3G, SEMA5A, SETD1A, SH3GL2, SLC11A1, SLC19A2, SLC25A19, SLC25A36, SLC6A18, SLC6A5, SLC9A1, SMC3, SMUG1, SNCA, SNRPE, SP100, SRI, STAP1, STOX1, TAB2, TBP, TBX21, TFAP2C, TGFBR2, TICAM2, TICRR, TRAT1, TRPV4, UBE2B, UBXN2A, UCP2, UFL1, USP4, VPS33A, XCL1

Column: NIHMS1554664-supplement-Sup_DataSet_6.xlsx-GO_Astro_PD-Unnamed_21
Genes (175): ABHD6, ACER2, ADK, AKR1C1, AKT1, APAF1, APC2, APOA1, APOA4, APOBEC2, ARHGEF10, ATF4, BCAR1, BLOC1S1, BLVRA, BMP2, BRSK2, BST1, CACNA1H, CAD, CALM2, CAMK2G, CASR, CCL19, CCNT2, CCR2, CD36, CD74, CDC16, CDK5RAP3, CDT1, CEACAM1, CEMIP, CETN3, CIDEA, CLTA, CLTB, CNGA3, CNIH1, CNR1, COMT, CTF1, CTTNBP2, CXCL9, CXCR2, DDB2, DERL2, DNAJC3, EFNA5, EGFR, EZH1, EZR, FAS, FGF4, FLAD1, FLT1, FOXO1, FYN, GRB10, GRHL2, GTF3C2, HBEGF, HEYL, HGF, HIF1A, HIP1, HIPK2, HMGCR, HSPA5, HYAL2, ICAM1, IL23R, IL4R, INS, INTS6, ITIH4, JAK2, KANSL3, KCNK2, KCTD7, KIF1A, KIF22, KIF3C, LRRK2, MAEL, MAML2, MAP2K3, MAP4, MAPK3, MAPK8IP1, MLH1, MMP25, MYO5A, MYOC, NCOA1, NDUFAF2, NDUFS7, NEBL, NFATC1, NFATC2, NOLC1, NTSR1, P2RY12, PACSIN2, PDE2A, PDE7A, PDGFD, PDGFRA, PEDS1-UBE2V1, PGAM5, PIK3CB, PLEKHG2, PLK3, PMVK, PPARD, PPP2R5B, PPP4R1, PRDM1, PRELID1, PRKCQ, PRKCZ, PRPF3, PSEN1, PSME4, PTPRC, PYCARD, RABGEF1, RCOR1, RHOA, RNF135, RNF24, RNF4, RNF7, RPA3, RPL13A, RTN4, RTN4R, RTP1, RTRAF, SAA4, SCN3B, SGMS1, SLC25A22, SLC35B3, SLC6A5, SLC6A6, SMAD7, SMO, SNRPG, SPDL1, SPEF1, SPI1, SPRR2G, SRF, STAT3, STX1A, TACSTD2, TAL1, TCAP, TDG, TFAM, TFRC, TGFB1, TMEM230, TNFAIP1, TNFSF11, TP53, TRIM37, TSG101, TSPAN14, TULP1, UBLCP1, UBR2, WNT5A, ZPR1

Column: NIHMS1554664-supplement-Sup_DataSet_6.xlsx-GO_Astro_PD-Unnamed_22
Genes (168): ABL1, ACIN1, ACTN2, AGT, AK8, AKR1B1, AP2A2, AP3B1, APOC3, APOF, ARG2, ARHGEF18, ASB1, ATP2A1, AURKC, AXIN1, BAG1, BCL10, C2CD2L, CAMK2A, CC2D2A, CCL19, CCL24, CCNB1, CCR3, CD44, CEP290, CHGA, CHRNA4, CHRNA7, CHRNB1, CIZ1, CMPK1, CORO1B, CSK, CTBP2, CUL7, CXCL6, CYBA, CYLD, DBH, DCAF7, DCTN1, DEK, DLG2, DTNBP1, DYNLL1, EFNA1, EIF2D, EIF3E, ELOVL3, ENTPD2, FGFR1, FGFR3, FLCN, GBA1, GHSR, GNA14, GUCA1B, GUK1, HDAC4, HDAC7, HEY1, HGF, HINFP, HIP1, HORMAD1, HSPD1, IFT54, IL1A, INTS9, ITIH1, IVNS1ABP, JPH1, KIT, KLF13, KPNB1, LAMTOR3, LCE3D, LDB1, LDLR, LEPR, LMAN1, MAPK1, MAPK3, MSH2, MYH10, MYH7B, MYLK, MYO10, NFAT5, NPC2, NPFFR2, NPPA, NSD2, NT5C, NUMB, OPRK1, OSR1, P2RY12, PBX1, PDE7A, PDP1, PER3, PFN2, PHF5A, PIK3R2, PLAA, PLD1, PLOD1, PNPLA2, POLE4, POR, PPEF2, PREX2, PRKCZ, PRSS3, PTGR1, PTPRC, RAB7A, RARRES2, RASAL1, RBP2, RFC5, RNF19A, RNF40, RTN4, RUFY3, SCN8A, SCTR, SDHB, SESN2, SH3GLB1, SLC25A19, SLC36A3, SLC6A19, SNAI1, SNRPD1, SNRPD2, SOD1, SOX9, STAT3, STMN2, STX1B, SYT10, TAS2R60, TDP2, TENT2, THBS4, TIMP2, TLR6, TMED2, TNC, TNR, TP53BP1, TPX2, TRMT11, UFD1, UNG, VAV3, VCPIP1, WDR82, WIPF1, WNT11, WNT5A, WT1, YY1, ZPR1

Column: NIHMS1554664-supplement-Sup_DataSet_6.xlsx-GO_Astro_PD-Unnamed_23
Genes (161): ACAD10, ADA2, ADD1, ADORA1, ADORA2A, AK5, AK8, ALOX12B, AMIGO1, ANAPC11, APOA1, APOBEC3A, APOBR, ARG2, ARHGEF5, AURKB, BCL6, BLOC1S1, BMP2, BRD1, BRSK2, BTBD8, CACNA1A, CALHM1, CARF, CCAR2, CCL25, CCN1, CCR10, CCZ1, CD207, CENPC, CHRNA7, CORO1A, CTDNEP1, CUL3, CUL4A, CYBA, CYLD, DCDC2, DCHS1, DGKD, DNMBP, DR1, DTNBP1, DTYMK, DYRK1B, EBF2, EFHC1, EFNA5, EIF3H, EPHA8, F7, FBLN5, FCER1G, FGF10, FGF20, GABARAPL2, GLI3, GNAT1, GPAM, GPHN, GTF3C3, GUCA1A, HIP1R, HOMER2, HSPA8, HSPB1, HTR2A, ID4, IL12RB1, IL4R, INTS10, IQGAP2, ITGA8, IVL, JKAMP, KCNA6, KMT5B, LAG3, LAMTOR2, LIAS, LILRA4, LOXL3, LRRK2, LSM10, MAML3, MAP2K3, MAPK14, MAVS, MC3R, METTL22, MMP2, MNAT1, MT3, MYO7A, N4BP2L2, NAPEPLD, NFATC4, NGFR, NLRP10, NOS1, NOTCH1, NPM2, NRP1, OMA1, OXT, PDE4D, PKD2, POLB, PPIA, PPM1A, PPP2R3C, PPP3CA, PRKAG2, PRKCQ, RAB7A, RBP1, RHOA, RIPK2, RNF126, RNF4, ROCK1, RORA, RPA1, RPS19, SALL1, SEC23A, SELENOS, SERPINB3, SERPINE1, SF3B5, SLC19A3, SLC25A22, SLC35B3, SLC36A2, SLC6A6, SLC9A8, SNAP29, SNAPIN, SNRPB, SNX4, SOAT1, SOX10, SOX5, SYT5, TGFB1, TNFRSF1B, TNR, TPR, TRIM16, TRPV4, TSPO2, TYROBP, UBE2W, WDR35, YES1, YWHAE, ZFYVE28, ZNF16, ZRANB1

Column: NIHMS1554664-supplement-Sup_DataSet_6.xlsx-GO_Astro_PD-Unnamed_24
Genes (155): ACADL, ACO1, ACTA1, AP2A1, APBB1IP, APOBEC3F, ARHGEF17, ARNT, ATG5, BAG2, BUD23, C1QTNF3, CBFB, CDC42, CDC7, CDK13, CEACAM1, CETN1, CHRNB4, CLCF1, CLN8, CPTP, CRYAB, CUL3, DBF4B, DCAF5, DDRGK1, DGKG, DICER1, DLX3, DTYMK, ECT2, EFNA1, EGFR, EIF3B, EIF3M, ERCC2, EZR, F7, FBXW11, FITM2, FKBP1B, FLT3LG, FXN, GLI3, GLP2R, GNAS, HOXD3, HPR, HPS6, HSP90AA1, HTR2A, IL1A, IL1B, IL27, ITCH, ITGB1, JPH1, KCNIP1, KCNMA1, KCNN2, KIF3C, LDLR, LGALS3, LMO3, LRP3, LRRK2, LSM4, LTF, MAP4, MCEE, MFN2, MRE11, MSH2, MT3, MTAP, MUL1, MYH9, NEIL2, NFATC2, NME1, NMNAT1, NOD1, NOTCH1, NUP93, NUTF2, PARD3, PARK7, PDCD1, PDE8A, PIH1D1, PIK3CB, PIK3CG, PLEKHO1, PM20D1, POLR3GL, PPP1CB, PPP1R12A, PRKCZ, PRMT8, PTPN6, PTPRN, RARRES2, REEP6, REV1, RHO, RNF6, RPA2, RPE65, RPS27A, RPS6KB1, RTN4R, RTP5, SCAP, SEC23B, SEMA5A, SERPINB7, SGIP1, SHC1, SHISA7, SIRAL1, SLC25A19, SLC3A1, SLC6A9, SMAD4, SMAD7, SMARCA4, SNAP23, SNRPE, SNW1, SOD1, SOS2, SPRR3, SRC, STAT5B, STK10, SUPT7L, SYT4, TEK, TERF1, TESC, TESK1, TIMP2, TM9SF1, TMEM108, TNPO3, TREM2, UBE2D1, UBR5, UCP2, VAMP8, VASH1, VAV1, YARS1, ZPR1

Column: NIHMS1554664-supplement-Sup_DataSet_6.xlsx-GO_Astro_PD-Unnamed_25
Genes (149): AAR2, ABL1, ACTB, AGAP2, AK9, ALOX5, AP1B1, ARHGEF7, ATP2B4, ATP7B, ATRN, BCAR1, BCL10, CALCRL, CALY, CAPZA1, CBFB, CCL20, CCL21, CCL24, CCT4, CD44, CDH17, CLEC16A, CLTA, CNTN2, CROCC, CSNK2A3, CTSH, CTTN, DET1, DGKQ, DNM1L, DOCK8, DUT, E2F8, EDN1, EDNRA, EGFR, EIF4H, ENY2, FAM161A, FGF4, FLRT3, FLT4, FMN2, FSTL3, GCN1, GLUD1, GM2A, GNA15, GNAT3, GTF3A, HCK, HERPUD1, HIF1A, HRH3, HSPA8, HTR1B, IFNG, JPH2, KANK1, KANSL1, KCNH2, KCNS2, LDLR, LY96, MAP1LC3A, MAP3K13, MAPK1, MAPK3, MAPRE3, MBD3, MET, MOCS1, NCALD, NCK1, NDEL1, NME1, NME2, NOX4, NR1D1, P4HTM, PACRG, PAPSS2, PDC, PDE4D, PDGFD, PECR, PKM, PLIN5, PLS1, PPP2R3C, PPP3CB, PPP3R1, PRDM13, PRELID1, PREX2, PRKCQ, PRTN3, PSEN1, PYDC2, RAB21, RAD18, RAMP2, RASGRF2, REST, RIGI, ROCK1, RPS6KB1, RTP2, RXRG, SCARB1, SCP2, SERGEF, SERPINB3, SLC19A3, SLC1A2, SLC25A26, SLC32A1, SLC35B3, SLC39A10, SLC6A17, SMAD6, SMARCD1, SNAPC2, SNAPIN, SPATA22, SPRR2D, STAT3, STMN1, SYBU, SYT4, TAB2, TAL1, TCFL5, UBC, UBE2R2, UBIAD1, UBR5, UCN, UPB1, VAMP8, VAX1, WNT3A, XBP1, ZFP36L1, ZFPM1, ZMYND8

Column: NIHMS1554664-supplement-Sup_DataSet_6.xlsx-GO_Astro_PD-Unnamed_26
Genes (142): ABCG1, ACIN1, ADK, AGT, AIF1L, AIPL1, ANAPC1, ANAPC4, AP4E1, APOA1, ARHGEF10, ARHGEF2, ARHGEF5, ASAP1, ATP2B4, ATP8B3, BMP6, BMPR2, CCNK, CD34, CD40, CDC42, CHORDC1, CHRNA4, CNGB3, CREB3, CREBL2, CRY2, CUL1, CXCL12, CXCL9, CYFIP2, DBH, DCAF6, DHCR24, DLG1, DNAJA1, DNM1L, DNMT3B, DRAXIN, DRD2, DVL1, ECT2, EDEM1, EDN2, EIF2AK2, ENY2, EZR, FCER1G, FEZ1, FGF1, FGF10, FGFR1, FICD, GINS2, GTF3C4, GTPBP1, HIP1, HIP1R, HLTF, HSD17B4, HSP90AA1, HSPA5, IL12RB1, IL1R1, IL23R, INS, IPO5, ITGB2, KASH5, KCNE2, LGALS9, LGMN, LRAT, MAP2K3, MAPK10, MAPK14, MAPT, MAX, MBD4, MEF2A, MEFV, METTL3, MOV10L1, MTMR2, MVP, MYH9, NCF1, NME2, NOP53, NOTCH1, NR1D2, NTSR1, P2RX2, PGC, PKD2, PKM, POLR2K, PPAT, PPP2R2A, PPP3CB, PRMT7, PTGS2, PTH, RANGAP1, RELB, RNF167, RPS6KB1, RRM2B, SALL1, SART3, SCG3, SERPINE1, SGMS1, SLC26A1, SLC5A6, SLIT3, SMYD1, SORT1, SOX6, SPRR1B, STBD1, STK11, STOML2, STXBP1, TAS2R50, TESK2, TGFB1, THOC1, THPO, TMBIM1, TMEM108, TOLLIP, TP53, TRIM67, TRPA1, TRPV4, TSPAN32, VRK2, WNK1, YWHAG, ZFP36L1

Column: NIHMS1554664-supplement-Sup_DataSet_6.xlsx-GO_Astro_PD-Unnamed_27
Genes (139): ABL1, ADORA2B, AP4B1, ARHGEF18, ARHGEF26, BAZ2A, BCL2L1, BMPR2, BUB3, C2CD5, CALM3, CAMK2A, CAPN1, CARD18, CCR5, CDC42, CDK14, CEACAM1, CHFR, CLASP1, COP1, COQ8A, CPNE3, CSF3, CSF3R, CXCL12, DLG2, E2F7, ECT2, EIF4G2, ELL, ERCC8, ETF1, FBLN1, FCER2, FKBP1B, FOXC2, G6PC3, GABRA4, GATA3, GBP1, GMPR2, GRIN2D, HMG20B, HSP90AB1, HTR2A, ICAM1, ICMT, IL12RB1, IL15, IL17A, IPO5, ISG15, ITIH4, KIF2A, KIT, KLK8, LDLR, LGMN, LMO3, MAPK14, MAPKAP1, MECR, MEIOB, MEX3C, MT3, MUTYH, MYOC, NCALD, NCK2, NF1, NFIB, NPC2, NPFFR2, NRGN, NT5E, NUCKS1, OSBPL8, OXT, PAPOLB, PGAM5, PHIP, PIK3CA, PIK3CB, PIK3R2, PPP1R9B, PPP4C, PRDX5, PRKCD, PRKCZ, PTGES3, PTPRC, RAB14, RAB15, RAC2, RARRES2, RBM4, RBPJ, REPS1, RNF13, RPA1, RRH, RRM1, SACK1D, SAG, SEC23A, SIRT4, SLA2, SLC11A2, SLC26A7, SLC27A1, SLC3A1, SNAI1, SNCA, SPRR1A, SRP54, STAP1, SUFU, SULT6B1, SYBU, TAS2R13, TBC1D17, TCP1, TGS1, TNK2, TNNC2, TPX2, TRAF1, TRHDE, TRIM46, TYR, UBQLN1, USP22, USP33, VAV2, WNT3A, WNT4, WSB1, XCL1

Column: NIHMS1554664-supplement-Sup_DataSet_6.xlsx-GO_Astro_PD-Unnamed_28
Genes (132): AACS, ACADM, ACP3, AHCY, ANKRD54, AOC3, APOA1, APOE, ARAP3, ARF1, ARHGEF2, ATP1A1, AVPR1A, BCCIP, BIN1, BIRC5, BOK, BST1, C5, CBL, CCL7, CDC42, CDT1, CELF4, CHRNA6, CLTC, CNTF, CORO1A, CREB3L1, CTDP1, CXCL12, CYSTM1, DISC1, DLG2, DLX4, DSTN, DTL, DTYMK, EDNRB, EIF3K, EPO, EPS15, ERP29, ESR1, F2RL1, FBXW11, FCGR2B, FCMR, FGF20, FKBP6, FOXP1, GAB1, GFI1, GLI3, GNAT2, GNL3, GPR4, GSK3B, ICE2, IFT140, IFT80, IL17F, IL1B, IPO5, IRAK3, ITCH, ITIH1, KCNMB3, KIF3B, LCE1D, LDB1, MAD2L1, MAP6, MAPK14, MED1, MET, MNT, MYO1B, NCBP2, NCK2, NCKAP1L, NCOA5, NEDD4L, NEIL2, NFATC2, NFATC4, NHERF1, NOS1, PAPSS1, PNKP, PPP1R13L, PPP2R5A, PRELID3A, PRKCQ, PTK2B, PTTG1, RAB10, RACGAP1, RIF1, RNF125, ROCK1, RSAD2, RTN4R, RYK, SEMA3A, SERPINB3, SHC1, SLC17A7, SLC25A26, SLC35D3, SLC7A11, SMAD1, SNRPF, SPINK1, TAB2, TAF6, TAS2R46, TBC1D12, TDG, TERF2, TFRC, TGFB1, TNIP3, TRPV4, TTK, UCHL1, URB2, USP13, WDR77, XBP1, XCL2, YEATS4

Column: NIHMS1554664-supplement-Sup_DataSet_6.xlsx-GO_Astro_PD-Unnamed_29
Genes (133): ADRA1A, AMBRA1, ANAPC10, AOC2, ASH1L, ATP1A1, ATP2B4, ATP8B2, BLOC1S6, BMP8A, CBLN1, CCAR2, CCL8, CCR6, CDADC1, CDK1, CDK5, CEACAM1, CIB2, CLK4, CNIH4, CREB1, CREB3, CRH, CUL7, DCAF1, DCUN1D1, EGFR, EIF2AK2, EIF3C, EIF4G1, EPS15, ERCC2, F2RL3, FBXO7, FBXO9, FGF4, FOXA1, FTO, FUS, GEMIN7, GLI2, GLIS2, GNA13, GNB5, GRB2, HAUS4, HERPUD1, HHIP, HSP90AB1, HSPD1, HYAL2, ICAM1, IL22RA2, ISCU, JAK3, JKAMP, JUP, KANK1, KCNB1, KCNE3, KIF5A, MAFB, MAP4K4, MBD3, MEIOB, NEIL1, NFE2L2, NKX3-2, NMU, NPM3, NPPA, NUCKS1, OSBPL2, P2RX1, P2RX4, P2RX5, P2RY12, PALLD, PCNA, PLAU, PLK1, PPP1R16B, PRDM16, PREX1, PSEN1, PYCARD, RAB11FIP3, RAB27A, RELA, RHOA, RIF1, RIOK3, RPTOR, SCARB1, SDHB, SELENOK, SENP1, SERPINB3, SKP1, SLC11A1, SLC26A1, SLC26A2, SMAD3, SMAP1, SMC3, SMO, SNX5, ST8SIA1, SYK, SYNGR4, TAB1, TAF4, TAS2R39, TCL1A, TFRC, TMEM102, TNFSF13B, TNK2, TRAT1, TRPC6, TRPV4, TTBK2, TTPA, TYMS, UBE2T, UCHL1, ULK2, VCP, WAPL, WASHC2C, WT1, YWHAE

Column: NIHMS1554664-supplement-Sup_DataSet_6.xlsx-GO_Astro_PD-Unnamed_30
Genes (131): AAGAB, ACOD1, ACTL6A, ADA, AKR1D1, AKT3, ALKBH5, APAF1, APC2, BAG2, CAD, CAMK2A, CASP8, CCZ1B, CD74, CDC42, CDK5R1, CEACAM8, CHMP5, COMMD1, CST6, CXCL12, CXCL14, CYP11A1, DAGLB, DCTN6, DHODH, DMPK, DNMBP, DPYS, DPYSL2, DRD2, EDN3, EGFR, EIF2B2, EIF4EBP1, EIF5A, EPHB6, ERBB2, EZR, FBXL4, FBXW5, FCER1G, FCGR1A, FFAR3, FKBP8, FXN, FZD9, GRHL2, GSKIP, GSTP1, HIPK2, HOMER3, HRC, INTS13, IREB2, ITGAM, JUN, KAT2A, KCNG2, KEAP1, KIF16B, KIF5A, KIFAP3, LCP2, LIF, LRP6, LYN, MAP6D1, MAPK9, MAPKAPK3, MLST8, MNDA, MYH14, MYO7A, NEDD4L, NFATC2, P2RX3, P2RY1, PAK2, PARK7, PDE4D, PDGFB, PDLIM4, PF4V1, PLA2G1B, PRDM2, PREX1, PRKCZ, PTPN23, PTPRC, PTTG1, RAB23, RAB27A, RAB3A, RBX1, RFC3, RPS6KA2, RXRA, SCO1, SFRP1, SLC26A7, SLC35B2, SLC46A1, SLC6A4, SMARCAD1, SNCA, SNRPG, SOD1, SOX6, SREBF1, SSH1, STAMBP, STARD3, STAT3, STRN4, STXBP3, SYT16, TAS2R43, TBP, TBX21, TEK, TERB2, TNFRSF11A, TRIM28, TRIM46, TRPM4, UBE2K, WNK1, WNT5A, ZPR1

Column: NIHMS1554664-supplement-Sup_DataSet_6.xlsx-GO_Astro_PD-Unnamed_31
Genes (128): ABCA7, ABL1, ACACB, ACADS, ACVR2B, ADRA2A, AKR1C3, ALKBH3, AMIGO1, ANAPC16, ANGPT2, ANXA1, AP1S1, APC, ATP2A1, BCL9, BNIP3L, CALCA, CCL28, CFAP20, CLTC, COMT, CTC1, CTLA4, CXCL6, CYLD, CYP1A1, DCAF16, DDIAS, DERL3, DIAPH1, EEF1AKMT3, EFNA1, EIF2AK1, EPHB2, FBXO6, FES, FGF1, FGFR1, FOS, FPR2, FSCN3, GATA3, GBF1, GEMIN6, GLI2, GLYAT, GNAI3, GRIN2D, GSTP1, HERPUD1, HEXB, HIF1A, HOXA5, HYAL2, ICAM1, IFNG, IL1A, IL7, IPO5, ITCH, ITGB2, LAT, LOXL2, LRP12, MAK, MAPK3, MCF2L, MECOM, MEI1, MPL, MTMR2, NCBP2, NDEL1, NEIL2, NGFR, NME3, NOX4, NPC1, NR2E1, NT5M, ORC3, P2RY6, PAIP2, PHLDA3, PRKACA, PRKCD, PTK2B, PTPN22, PTPN23, PTPRF, RAP1A, RBBP5, RBP4, RDH12, RFC2, RGS2, RHAG, RPN2, RSAD1, RUVBL1, SELENOK, SERPINB1, SERPINB3, SERPINB6, SHH, SLC13A4, SLC26A2, SMAD7, SMO, SPRR4, STK10, STK3, STK4, STX1A, TAS2R30, TNFAIP1, TP63, TRIB2, TRIM46, TRIM50, TRPM2, TRPV4, TTLL1, UBAP2L, YTHDF2, ZC3H8, ZNF148

Column: NIHMS1554664-supplement-Sup_DataSet_6.xlsx-GO_Astro_PD-Unnamed_32
Genes (123): ACSS1, ANAPC4, ARHGEF17, ARHGEF5, ATP2B4, AVIL, BAIAP2L2, BDP1, BRIP1, CCL20, CCL7, CD300C, CD93, CDA, CERS2, COPS2, CORO2A, CPSF6, CXCL13, DCAF13, DNA2, DNAJC8, DRAM2, DRD2, DRD3, ECT2, EDN1, ERN1, ERP44, F2RL1, FGD3, FSTL4, GHRHR, GNAS, GPR107, GTF3C2, HAND1, HDAC4, IFIH1, IL1A, IL1B, IL27RA, IL4R, KANSL1L, KARS1, KCNA1, KCNIP1, KHDRBS1, KMT2A, LACRT, LCP1, LMAN1, LMBRD1, MAG, MAJIN, MAP1A, MAP3K13, MAPK1, MAPK14, MAPT, MCCC1, MLH1, MRGPRX2, MT3, MTOR, NCOA1, NDEL1, NLK, NME4, OPTN, OSBPL10, OTP, P2RX4, PALMD, PARP14, PIK3R1, PKN2, PKP3, PLK1, PNLIP, PPP3CA, PPP3CB, PPP3R1, PRELID1, PRKACA, PRL, RAG2, RANGAP1, RGS4, RHOQ, RIPK2, RLBP1, RNF13, RPS6KA1, RPS6KA5, SH3GL2, SLC25A32, SLC33A1, SLC35B2, SMARCE1, SNCAIP, SNRNP70, SNX4, SOX9, SPG21, SPP2, SPRY2, SQSTM1, SRD5A3, SREBF1, SRSF12, SYNGR2, TAS2R31, TFDP1, TGFB1, TGFB2, TNFAIP3, TRIB3, TRIM28, TUBB1, UNC13D, USP40, VLDLR

Column: NIHMS1554664-supplement-Sup_DataSet_6.xlsx-GO_Astro_PD-Unnamed_33
Genes (124): ABCA1, ACTN2, ADAP2, ADCYAP1R1, AGO2, ANGPT4, AP1S3, APBA1, APBB1IP, APOC3, ARHGEF16, ARIH1, ATXN7L3, BAG3, BCL2L1, BORCS6, BTBD1, C5AR1, CACTIN, CAMK2B, CCL2, CCR6, CCR7, CDK13, CDK5, CEACAM1, CFAP418, CLCF1, CUL1, CXCL16, CXCL9, DAB2IP, DBF4B, DERA, DNA2, DNAJB2, DNMT3B, DOC2A, DRD2, EEF2KMT, EPHA5, EVC, FBXL5, FERMT1, FOXO1, FRY, GFI1, HACE1, HDAC5, HES1, HINFP, ICAM1, ID4, IL1B, IL36R, IMPDH1, IVD, KCNA4, KCNB1, KIF5B, KMT2A, LCE3A, LGMN, LILRA4, LOXL4, LRP6, MAP1A, MAP2K4, MAPK14, MEIS3, METTL2A, MKLN1, MOK, MSH2, NSD2, OPRM1, PALM, PARP9, PICK1, PIK3CB, PIN1, POLR1G, POLR2K, PRKAG1, PRKCG, PTPRB, RAB11FIP3, RAB5C, RACGAP1, RELA, RHOA, RTN2, SEC24A, SFRP1, SFTPC, SLC26A9, SLC35B2, SLC35F6, SLC46A2, SLC5A7, SLC6A4, SNPH, SNRPD1, STAG1, STAR, STX1A, SUMO1, SYCE1, SZT2, TAF5, TERF1, TET2, TGFB1, TMOD1, TOP2B, TRPM7, TXK, UBE2E1, UMOD, UNG, VILL, YBX3, YY1, ZAP70

Column: NIHMS1554664-supplement-Sup_DataSet_6.xlsx-GO_Astro_PD-Unnamed_34
Genes (122): ACTB, ACTR1B, ADCY2, ADORA2B, AHR, AKT1, APOBEC1, ARAP1, ARPP19, AVPR1B, BECN1, BRAF, BRAP, CCL8, CCNT2, CD2BP2, CDK1, CDKAL1, CKAP2, CNR1, CNTN2, COX17, CPE, CRABP1, CUL5, DCTPP1, DHFR, DNAJC3, DNM2, DNMT3B, DONSON, DVL1, ECT2, EDN2, ELL2, EPS8L1, ERBB3, ERLIN2, FGFR2, FZD9, GLI2, GRINA, GTF3C5, HAP1, HDAC7, HPX, IL12B, IL12RB1, IL18RAP, IL4R, IL7, IQGAP1, JAK1, JUN, KAT14, KCNIP3, KDM6B, KIF5B, LAT, LCE5A, LEMD3, LUC7L3, LYN, MAP2K2, MAPRE1, MCOLN1, MEF2C, MEIOC, METTL21C, MIEF1, MYO3A, NAPEPLD, NCK2, NDFIP2, NECAP2, NFKB2, NFKBIA, NGFR, NKX2-3, NOP53, NR1H3, NR5A2, P2RX6, P2RX7, PAIP2B, PARK7, PDLIM4, PIK3R2, PINK1, PKD2, PLEKHA1, PMVK, PPEF2, PPP1R9B, PRELID1, PSMC5, PSME4, RASA1, RASGRF2, RHOA, ROR2, RPA2, RPS6KA5, RSAD1, RUVBL2, SCLT1, SCTR, SLC13A4, SLC25A10, SNCB, SOCS4, SYBU, SYK, TAB2, THPO, TSLIG3A, UBE2B, UBR4, UCMA, USP13, VEGFA, ZIC1
